Gene lists read by software from the paper's tables and supplementary files (Rummagene). Names were converted to human gene symbols, whatever the organism studied; row order is not kept.

Genes (6): PTPRT, RANBP3L, DLX4, GFRA4, KLRB1, PRAC1
Column: fonc-13-1097015.nxml--mRNA
Caption: to clarify the best mRNA associations using the stepwise cleaning method. As shown in **Table 2**  Details of 8 prognostic mRNAs significantly related to survival in patients with endometrial cancerNBAT1GFRA4PTPRTDLX4RANBP3LUNQ6494KLRB1PRAC1

Paper: PMC10020521
